Paper: PMC13501240
Gene lists read by software from the paper's tables and supplementary files (Rummagene). Names were converted to human gene symbols, whatever the organism studied; row order is not kept.

Column: media-1.xlsx-Diff_expr_protein_list-107_proteins_differentially_expressed_in_AMD
Genes (55): LAT2 FUCA1 MICA CNTF CD4 CANT1 DBH IL3 CA9 ST3GAL1 CXCL1 CA6 TPO EDA2R CRISP2 MDGA2 AFP CHI3L1 IL4 MICB ADAM17 SERPINB4 XIAP FUT8 LIF TPP1 FCER2 WIF1 MEPE CD276 IGFBP6 CD80 TIMP1 EXTL3 IL7 CD109 RBP4 CTLA4 MOG COMT SPHK1 KLRK1 B2M SLAMF6 GALNT10 BCAM KITLG CCL7 TNFRSF25 LRP6 SULT2A1 IL10 PCK1 CTRC TNFSF14

Column: media-2.xlsx-AMD_v_VH_protein_list_overlap-85_unique_proteins_differentially_expressed_in_AMD
Genes (44): SULT2A1 KLRK1 MOG TNFSF14 IL3 IL10 CD4 EDA2R TIMP1 FUT8 WIF1 SPHK1 SERPINB4 DBH MEPE GALNT10 MICB EXTL3 KITLG CTLA4 CNTF COMT CRISP2 CD109 ADAM17 LAT2 TPO ST3GAL1 CXCL1 PCK1 IL4 LIF XIAP SLAMF6 LRP6 CA6 CCL7 CTRC IGFBP6 TPP1 MDGA2 TNFRSF25 B2M RBP4
